Paper: PMC5240991
Source: Rummagene, which extracts columns of genes from supplementary tables. Genes are given as human symbols even where the study used another organism, and not in the table's order.

Column: pone.0169648.s017.xlsx-S1_Table-Unnamed_0
Caption: analyzed being differentially expressed (FDR<0.05, fold-change >2) at any one time-point post-infection (Fig 6C, **S1 Table**)  DEGs associated with HBV-infection of PHH.All genes listed were classified as a DEG at one or more time-points in HBV-infected PHH. Fold-change (FC) values are log2. FDR values of less than 0.05 are highlighted in pink. The gene list is sorted by FDR at Day 13 in HBV-infected PHH.(XLSX)  Click here for additional data file
Genes (89): ACTG1 AKR1D1 ANG ANGPTL7 ANKRD1 ASPHD2 ATOH8 BKGD BMP2 BMP8A BMP8B C1orf21 C3orf52 C6orf132 CAPN13 CD163L1 CDHR2 CHEK2 CKB CLDN4 CNN2 CRYAB DDIT4 DIAPH3 DMKN DNAAF1 DOCK3 ELF4 FGL2 FILIP1L FLNA FSTL1 GLIPR1 GNMT GPRC5A HAMP HSPB1 HSPB8 ID3 INHBE KIAA0825 KIF20B KIF27 KNG1 KRT7 KRT80 LAMA2 LAMA3 LHFPL2 LUM MAP2 MAPK4 MBL2 MCAM MELTF MMP24 MTCL3 MYC MYL9 NPDC1 NRG1 PDGFRB PDZK1IP1 PFKP PHGDH PIWIL2 PLCE1 PLCXD1 PRAMEF10 PSAT1 PSG1 PSG4 SBSPON SERPINB2 SEZ6L2 SH3PXD2A SLC7A7 SLCO4C1 SLX4IP SPP2 SYTL5 TAGLN TEAD4 THBS2 TMED7-TICAM2 TMEM132A TMSB10 TPM4 UPP2

Column: pone.0169648.s018.xlsx-S2_Table-Unnamed_0
Caption: and no ISGs were identified as DEGs at any time point post-infection (Fig 7, **S2 Table**)  HBV infection does not induce ISG expression in PHH.Expression of top IFN-induced genes in PHH infected with HBV or treated with either IFN-α or poly(I:C) expressed as mean log2 fold-change (FC) of two independent PHH donors. All genes (n = 100) had a mean fold-change >2 and FDR<0.05 at 8 hours post-treatment with IFN-α relative to the time-matched mock-infected control, and passed a low-expression filter. FDR values of less than 0.05 are highlighted in pink.(XLSX)  Click here for additional data file
Genes (94): ADCYAP1 ANGPTL1 APOBEC3F APOBEC3G ATP10A BATF2 BCL2L14 CCL8 CD38 CFAP54 CIITA CLEC2B CMPK2 CSAG1 CSAG2 CSAG3 CXCL10 CXCL11 CXCL9 CYP1B1 DDX60 DDX60L DHX58 DUOX2 DUOXA2 EPSTI1 ERICH3 ESPNL ETV7 EXOC3L1 FBXO39 GBP4 GBP5 HELZ2 HERC5 HERC6 HLA-DOB HSH2D HTR2B IFI16 IFI27 IFI44 IFI44L IFIH1 IFIT1 IFIT1B IFIT2 IFIT3 IFITM1 IL18BP IQSEC3 ISG15 KCNA1 LAMP3 LGALS9 LMO2 MAB21L2 MLKL MX1 MX2 NFE2L3 NLRC5 OAS1 OAS2 OAS3 OASL PLAAT2 PLEKHA4 PTN RAB39A RIGI RIMS2 RSAD2 RTP4 RUFY4 RXRG SAMD9 SAMD9L SECTM1 SERTM2 SIDT1 SLFN12 SOCS1 SP110 SPTBN5 STEAP4 TLX1 TNFSF10 TNFSF18 TRIM22 UPP2 USP18 XAF1 ZBP1
